Paper: PMC12254327
Source: Rummagene, which extracts columns of genes from supplementary tables. Genes are given as human symbols even where the study used another organism, and not in the table's order.

Column: 44321_2025_259_MOESM3_ESM.pdf-21-Unnamed_0
Genes (26): ACACB, AGTPBP1, ALK, ARID1A, BRAF, CACNA1E, CBX6, CDKN2A, EGFR, ERBB2, FAT1, KEAP1, KMT2C, KRAS, LRP1B, LRRC37A3, MET, NRAS, PIK3CA, RBM10, RET, RGPD1, ROS1, STK11, TP53, USP9Y
